Paper: PMC12818076
Gene lists read by software from the paper's tables and supplementary files (Rummagene). Names were converted to human gene symbols, whatever the organism studied; row order is not kept.

Column: mmc1.pdf-42-Gene_Names
Genes (10): A2M, ALB, C3, C4A, CLU, HPX, ORM1, SERPINA1, TTR, VTN
